Gene lists read by software from the paper's tables and supplementary files (Rummagene). Names were converted to human gene symbols, whatever the organism studied; row order is not kept.

Genes (16): AIP ADD1 BBS1 BBS12 BBS4 ARL6 BBS5 AGTR1 ARMC5 AGT BBS2 APOA1 BBIP1 ATP1B1 BBS10 ALMS1
Column: ajh_33_2_190_s4.docx-0-ACE

Genes (16): CUL3 CACNA1H CORIN BMPR2 CCND1 COL4A2 BBS9 COL4A3 CDKN1B CEP19 CACNA1D CEP290 CYP17A1 CYP11B1 CLCNKB COL4A1
Column: ajh_33_2_190_s4.docx-0-BBS7

Genes (16): EGLN2 EPAS1 HMBS CYP3A5 ECE1 FMO3 HSD11B2 FGA GNAS GUCY1A1 GNB3 FH EGLN1 FN1 GDNF IFT27
Column: ajh_33_2_190_s4.docx-0-CYP21A2

Genes (16): KIF1B NOS2 NF1 KCNJ1 MEN1 LZTR1 MAX MKKS MYH8 LYZ NOS3 LZTFL1 KCNJ5 KLHL3 MKS1 KCNMB1
Column: ajh_33_2_190_s4.docx-0-IKBKAP

Genes (16): PDE8B PDE3A PRKAR1A SCNN1B NR3C2 SDHA SCNN1A SDHAF2 SDHB PDE11A SDCCAG8 PTGIS SCNN1G RGS5 PLIN1 RET
Column: ajh_33_2_190_s4.docx-0-NR3C1

Genes (15): VHL SDHD STOX1 SUMO4 SLC12A1 WNK4 SELE TNXB SERPINA6 WDPCP TTC8 SLC12A3 WNK1 TRIM32 TMEM127
Column: ajh_33_2_190_s4.docx-0-SDHC

Paper: PMC10868574
